Paper: PMC9399229
Gene lists read by software from the paper's tables and supplementary files (Rummagene). Names were converted to human gene symbols, whatever the organism studied; row order is not kept.

Column: 41421_2022_425_MOESM2_ESM.xlsx-Sheet1-Supplementary_Table_1_kinome-centered_genetic_screen_in_Hep3B_cells
Caption: HCC cell lines with increasing concentrations of cabozantinib (Detailed methods shown in Supplementary Data **S1**)  Supplementary Table 1
Genes (514): TRIB1, VRK2, DAPK2, MAPK12, MARK3, MST1R, ULK3, TRIO, MAPKAPK2, LMTK3, BMPR1B, NTRK2, STK24, PDK4, AAK1, DYRK1A, MAPK13, ACVR1, MTOR, STK3, CDK10, RPS6KB2, ATM, MUSK, BMPR2, ACVR2A, AKT3, RPS13, PRP4K, CHEK2, PSMD6, RPS6KA2, GRK1, TNK2, FES, PAK2, BLK, CAMK1D, IRAK1, RIPK3, ITK, FRK, CDK5, MKNK1, STK32B, DCLK2, IRAK4, FGFR3, YES1, PINK1, CDKL3, LIMK2, MAP3K6, RPS6KA4, TRPM7, STK31, PDIK1L, VRK1, CHEK1, ABL1, PSMD11, EIF2AK1, ALK, PRKG2, TGFBR2, AURKA, NEK4, MAP3K5, EIF2AK4, PLK5, CSK, BCKDK, RET, CDKL4, NUP98, ROS1, PNCK, EIF2AK2, OXSR1, RPS6KA6, SCYL3, MAP4K2, CAMK2G, CDC42BPA, PRKCG, NEK2, MAP3K4, TGFBR1, RAF1, MAP3K2, PRKX, OBSCN, EEF2K, SRC, CSNK1E, BTK, RIOK1, PIM3, SRPK1, MAP4K3, MYLK4, SPEG, COQ8B, GRK7, CAMK1, NTRK1, AXL, CSNK1A1L, ATR, PLK4, DYRK2, PDK2, PRKCA, NEK11, RPS6KA5, GRK6, EPHA10, GSK3B, SGK3, TP53RK, PRKCE, EPHA7, SIK2, CDK1, CDK16, NEK10, CDK18, RIOK2, MOS, PKN2, ZAP70, CAMK2A, CDK13, NEK6, FGR, PIM1, CDK14, PAK6, JAK3, CDK4, RIPK2, PRKAA2, MAP4K4, FLT4, CDC7, STK32A, GUCY2D, PTK2B, PSKH1, CAMK4, MAST4, PIK3R4, PKN1, AMHR2, CSNK1D, TTK, WNK3, ALPK1, PAK5, PSKH2, DCLK1, PTK7, RPL3, INSR, RPS6KC1, JAK1, MAP3K1, MAPK6, NPR2, MYLK3, KALRN, FGFR4, WNK1, PRKCD, NEK7, STK17B, KIT, LATS2, PDGFRB, MAST1, CDK6, STK38L, MET, CDK19, CDK11B, HIPK2, EGFR, EPHB6, PDGFRA, STK11, CDKL2, DYRK1B, ACVRL1, WEE1, MAP2K3, AKT2, DYRK3, BMP2K, STK39, MAPK15, MAP3K14, TSSK6, WNK2, PKN3, EPHA8, RPS6KA3, ADCK2, CDK9, STK33, TSSK2, TAOK3, CIT, ERN1, MAPKAPK3, HCK, STK26, BUB1B, CASK, TAOK2, LCK, STRADA, PIK3CG, HASPIN, MAPK14, HUNK, PASK, ERBB4, PKMYT1, MARK1, TRIB2, LTK, TEC, MAK, PRKD2, CDC42BPG, CSNK2A3, ULK1, HIPK4, PKDCC, PAK3, RPS6KL1, FGFR1, MYLK, NTRK3, IGF1R, MAP3K11, CSNK1G2, RNASEL, CLK3, SRPK2, FYN, MAP2K2, CLK4, LRRK1, TTBK2, NUAK2, PRKG1, JAK2, STKLD1, PRKCH, CDK8, FLT1, PRKD1, RIOK3, ERBB2, TAOK1, GUCY2C, PRKDC, MINK1, MAPK7, MAPK11, TRIB3, FER, CAMK2B, MAST3, GRK3, PAK1, TTN, MLKL, LYN, ADCK1, STRADB, MYO3A, WNK4, EPHB4, STK40, STK16, PIK3CA, GRK2, CLK1, WEE2, MAPK1, AURKC, BRSK2, CSNK2A2, NEK5, NRBP1, CAMK2D, BMX, PXK, CSF1R, DCLK3, TYRO3, ACVR1B, SGK2, COQ8A, RPL11, CSNK1G1, SNRK, CDK2, TTBK1, NRK, BRSK1, TEK, HIPK1, TLK2, ANKK1, ROCK2, MAPK4, RIPK1, GRK5, IKBKE, FASTK, ARAF, LRRK2, PDK1, PLK2, MAPK9, ROCK1, PRKD3, STYK1, RYK, STK36, CDC42BPB, RPS6KB1, MAP2K4, CAMKK2, RIPK4, MAP2K1, CDKL1, DMPK, PRKACB, PIM2, SBK1, EPHA5, EIF2AK3, CSNK2A1, ALPK2, BUB1, ULK2, PRKAA1, PSMC4, PLK1, BRAF, MAP4K1, IKBKB, PEAK1, CLK2, HIPK3, LIMK1, PRKCI, CAMKK1, CDKL5, VRK3, ERBB3, EPHA3, ULK4, GAK, TIE1, FLT3, GRK4, STK35, MAP2K6, KSR2, TSSK1B, EPHB3, TLK1, ACVR2B, CDK20, PDK3, MAP2K5, DDR2, SYK, AURKB, SBK2, ALPK3, LMTK1, UHMK1, STK32C, CDK3, ROR1, ROR2, CDK12, MARK4, TSSK3, ACVR1C, EPHB2, RPS6KA1, MAP3K19, AKT1, SIK1, CDK17, MAP4K5, EPHA6, KDR, DYRK4, MAP3K20, NUAK1, SLK, IRAK2, EPHA4, TYK2, MAP2K7, NEK9, TXK, TEX14, PBK, PRKCQ, CHUK, CDK11A, MAP3K7, RSKR, MYLK2, STK25, TSSK4, MAP3K10, STK4, COPB1, NIM1K, KPNB1, KSR1, CDK15, MAPKAPK5, NPR1, PSMB2, MASTL, NEK8, MAP3K13, NEK1, PRAG1, EPHA1, MAP3K3, IRAK3, PTK2, FGFR2, PRKCZ, CSNK1A1, CILK1, TBK1, SGK1, STK10, MAST2, PAK4, SCYL2, MARK2, PAN3, SMG1, NRBP2, DSTYK, TESK2, SRPK3, ABL2, ERN2, PTK6, SRMS, MERTK, DAPK1, EPHA2, TESK1, PRKACG, MAPK8, MAP3K15, EPHB1, ILK, MELK, TBCK, MOK, TNK1, CAMKV, CDK7, LATS1, STK17A, PRKACA, MKNK2, LMTK2, PLK3, INSRR, GSK3A, TRPM6, MAPK3, PHKG1, MAPK10, PRKCB, MATK, PDPK1, MYO3B, NLK, DDR1, MAP3K8, STK38, ADCK5, TNIK, NEK3, CSNK1G3, MAP3K9, GUCY2F, CAMK1G, MAP3K12, TNNI3K, SCYL1, PHKG2, BMPR1A, SIK3, DAPK3
